Paper: PMC12872690
Source: Rummagene, which extracts columns of genes from supplementary tables. Genes are given as human symbols even where the study used another organism, and not in the table's order.

Column: 441_2025_4040_MOESM6_ESM.docx-0-Primary_antibody
Genes (5): KCNQ1, ITPR3, CA4, SHH, SNAP25

Column: 441_2025_4040_MOESM6_ESM.docx-1-Target
Genes (7): SOX2, CA4, SHH, PROX1, KCNQ1, ITPR3, SNAP25
